Paper: PMC8062533
Gene lists read by software from the paper's tables and supplementary files (Rummagene). Names were converted to human gene symbols, whatever the organism studied; row order is not kept.

Column: 41598_2021_88003_MOESM3_ESM.xlsx-TFBS_ACS_fgsea_040419_FDR02-pathway
Caption: maturation. (a) Summary of the experimental design. Nuclei were extracted from the islets of **3**  Supplementary Table 3
Genes (165): MNX1 OLIG1 CTCF USF1 NFYB TEAD4 POU6F2 SPI1 ETV4 PRDM1 HIC2 NR2F1 TFAP4 ELK1 HSF1 ZBTB7C FOSL2 IRF9 MEOX2 NR3C1 MIXL1 POU2F1 REL NR3C2 ZIC1 FOXH1 EBF1 IRF8 HEY2 SREBF1 SPIC SRF RORA PAX5 TBP PLAG1 TCF3 BHLHE41 TFEC EGR2 ELF5 NFYA SOX9 RARA GLIS3 FOXC2 YY1 IRF2 STAT3 ETV6 PPARG ESRRB CREB3 BHLHE40 HINFP SP2 PKNOX1 FOS ATF7 RELA MEF2D MLX TFE3 MAFK KLF13 FOXP1 ERG ATF4 HNF4G SP4 JUNB HNF1B HSF2 TGIF1 JDP2 HOXB3 FEV BATF3 JUND GLIS2 E2F4 ETV1 MAFF ERF LHX6 RUNX1 NFKB2 PHOX2A MAFG BHLHE22 SP3 LEF1 KLF5 STAT1 KLF16 BCL6B RXRG USF2 NKX2-8 MEF2A ZEB1 NRF1 TBX2 FLI1 GLI2 RFX2 MNT RFX4 ELK4 TP53 GATA2 TCF4 E2F8 TCF7L2 THAP1 IRF1 ID4 EHF NFAT5 GLIS1 NR2C2 ZBTB7A SP1 ELF4 ETS1 MEF2C ETV3 MAX MSC TEAD1 CREB3L1 ESR1 HNF1A RFX3 MTF1 HOXB2 E2F6 NFKB1 RFX5 NFIA ELF3 LIN54 SREBF2 ZNF740 ZBTB33 TFEB SCRT1 FOSL1 JUN XBP1 PBX1 ELK3 RXRB ETV5 RREB1 MEOX1 ELF1 NFIX POU3F4 CDX2 NFATC3 GSX2 TGIF2 EGR1 IRF7

Column: 41598_2021_88003_MOESM4_ESM.xlsx-Glmnet_table_corr-fact
Caption: pancreatic β-cell function31 display enhancer activity. For this purpose, 5 ACS sequences (Supplementary Table **4**)  Supplementary Table 4
Genes (60): MSX1 ETV5 IRF8 USF1 ELF3 FOXC2 FOXO3 ATF4 MEIS3 TGIF2 PHOX2A JUNB NR4A2 ELF4 RORA E2F7 TEF POU6F2 REL CTCF XBP1 FOXO4 SREBF1 MAFF SREBF2 E2F4 MEIS2 MEF2D SCRT1 NR2F1 SP1 TEAD3 JUN TGIF1 NRF1 GLIS3 FOSL1 GRHL1 NKX6-1 MEF2C ELK1 E2F8 FLI1 ZIC1 BATF3 FOS NFKB2 SP2 PBX1 JUND MEF2A ZBTB7B E2F1 FOXO6 RELA KLF5 E2F6 IRF2 JDP2 MAFK
